Paper: PMC10894237 (part 5 of 23)
Gene lists read by software from the paper's tables and supplementary files (Rummagene). Names were converted to human gene symbols, whatever the organism studied; row order is not kept.

Column: 41467_2024_45902_MOESM10_ESM.xlsx-Tab3_GSEA_GMT_Gene_Set-Unnamed_21
Genes (317): EIF4EBP1, PLS3, BTG1, XRN1, ATP2B4, HACD3, ATAD3A, PIN1, KLHL41, CAPN15, VILL, SIRT5, CEACAM1, PTER, NSRP1, SNTB1, HBEGF, TRAPPC3L, FLT3, BDH1, NDC80, BUB1, ARRDC3, DNAJB14, FOXM1, CNOT1, BRINP3, ERFE, NR3C1, RCN3, SCFD2, CD248, BMP2, SLC16A4, PIGU, AK4, EPB41L3, KLF6, CUTC, SOD1, PLG, BAK1, ARHGEF6, LAMC2, DBX1, ID3, FOXG1, SGCD, UBASH3B, DNAJB9, NELL1, GRK2, RAPGEF2, EGLN1, ASNS, SPEG, ATG2A, RAB7A, PSMD1, RGS17, TDO2, FANCF, PALMD, GCDH, SMC4, H4C12, PHF14, NDRG1, FASTKD4, CCT5, EPHB2, CREBBP, CHGA, DNTT, UQCRHL, SNAI1, CXCL8, MRPS16, BAX, AMELX, CILK1, CEBPB, ATP6V0B, PXYLP1, TNNT2, ACTR10, SH3YL1, CP, CDKN2B, ELK4, KDM3A, CYP27A1, PTPRO, ALDH3A2, HVCN1, HNRNPC, CDKN1A, STARD3, COPS2, HDAC2, PAWR, GPR183, YAF2, CSRP3, HOXD8, EPHB6, CALR, MT1A, ALOX5AP, LDHA, PLA2G6, TRIL, ERLEC1, SFXN3, ZDHHC20, TMSB15A, ARHGAP21, OTUD4, AMDHD2, PCLAF, ACSL3, ECT2, ARHGAP26, PIGQ, APC, MAB21L3, H2BC13, RGS5, ATF3, BAZ1A, PHLDA2, CBX2, POU2AF1, TXNL4A, PHOX2B, TGFBR2, CLCN7, HLA-DQA1, KDM5B, PLEK, CHKA, SMAD3, FARS2, CAV2, PGK2, CYB5B, SUPT4H1, LMOD3, NELFB, MYBL2, TENT5B, PSME4, ALPK3, ATP5F1C, FEN1, AOX1, ENO2, CACNA1S, ACHE, HSP90AA1, ATG3, HSPA4, HPS4, ZFP36, ITGAV, DNAJB4, HOXA11, YWHAB, JAG1, CLDN7, DPYSL2, UPK1B, IMPA2, GALNT3, CST1, ETHE1, PHB2, EFNB3, MET, WNT6, SMARCA4, MELK, FGF9, CDH2, DDX3Y, CCL2, UQCRH, ATP5PF, CACNA2D2, ANTXR1, DFFA, STMN2, TFRC, USP53, ZNF362, PSMB4, MIF, ANAPC5, TNPO1, NREP, G6PD, ALCAM, MAPK11, ADCY9, SPTB, ANKRD2, KIF4A, TFAP2B, LRP12, MRPS18A, OSER1, HSPA4L, DAPK1, RBM12, FOSL2, RB1CC1, DKK3, COA7, CAV1, CGRRF1, CEP104, SLC47A1, FGFR1, MS4A6A, SNCAIP, TP63, AKT3, PRND, JUN, KATNB1, CST6, ZBTB5, IFI44, DIABLO, SGCA, GIT1, CKAP2, CCDC191, FBXO17, HUWE1, SESN1, CRYAB, HOXB5, FTH1, BMP4, THBS2, ARNT, ATP7B, PRIM2, ARIH1, BCL10, CIITA, NFKBIA, CRYBG2, SERPINI1, SORCS3, MCM7, AQP4, UGT1A5, CCT3, FGFR2, ICA1, TPD52L1, RPS6KA2, CRB1, ANGPTL4, ITGA2, ACE, SERPINE2, PLK2, NFKB1, IFITM2, NUSAP1, RNF6, CENPA, NSD2, PPP2R1A, CRIP2, ATP2A3, CYP11B2, SUPT6H, MYOG, FBLN1, ADH5, YY1, BUB1B, RANBP3, VPS37C, GPRASP1, CLMN, DIPK1A, TP53BP1, ADORA2B, SLC39A7, TPM4, AEN, RPL6, IFI16, EPHA2, HP1BP3, BAHD1, RYR2, ASB6, PSMB6, ANTXRL, COPA, IFITM1, RPL38, RRAGC, POLR3GL, DHFR2, CDK9, ADAT2, MYL1, MYL3, NFE2L2, TLR7

Column: 41467_2024_45902_MOESM10_ESM.xlsx-Tab3_GSEA_GMT_Gene_Set-Unnamed_22
Genes (313): PLSCR4, MMS22L, NFE2L2, UROD, RPS6KA3, ZFTA, MAPK14, EGR1, ASB7, LTBP2, RPL14, ANKRD22, STOM, EIF4G1, PSMB7, FKBP1A, ZNF222, NDOR1, PDK3, KHSRP, NREP, ULBP2, GDI2, PRPSAP2, AP1M2, ZNF831, RANBP9, MACF1, GADD45A, BMP4, BIRC3, CD82, ITGA11, CCL4, TMEM47, UHRF1, IGFBP3, DDX18, MT1E, CSTF1, PAX3, PHLDA2, POLR3C, CD248, ACTR1A, AGR2, PRDX2, PAN2, ANKRD30A, H2AC18, ITGAX, MT-ATP6, SLC14A1, ATOH8, B3GALT2, CNR1, ITPKB, TNNT1, SIRT2, SMAD5, NEBL, RASA1, ACTB, MCM5, CCN2, EGR3, SLC12A4, GABRA5, KLF4, POLQ, MSRA, DCBLD2, TCERG1, MAP3K12, ATL2, OBI1, MSTN, NR4A3, PELI1, PTCH1, AXL, PSMB5, GDNF, CDKN1C, INPP5A, GNAS, SGCG, TNF, FDXR, PGF, DNAJC7, EPOR, BIN1, ISL2, STAT5A, MYOZ2, HRAS, IER2, ZNF586, WNT11, PPP2R5B, EPO, NNMT, PRC1, HNRNPUL1, CENPV, PML, DICER1, GRB10, SUV39H2, VEGFC, ARHGAP39, CEBPB, CHAC1, SOBP, RARG, CSNK1E, YWHAG, MYL4, PRMT1, C1QBP, ADAM10, GABPA, DMAC2L, KICS2, FH, TPX2, ADCY4, TRAF3IP3, SDCBP2, GTF2A1, RNF144B, THEMIS2, SF3B5, MTX2, DACH1, GATA1, PGAM1, ATAD2, CCT2, EMP2, APBB2, GPR68, ASB13, AMER1, COPS4, ICAM1, ADSL, SLC7A11, RBL1, COL3A1, MORF4L1, ITIH5, ARHGAP17, MTHFD2, BARX2, FCGR1A, ABCC4, NIP7, WNT5B, SATB2, SLC6A20, ACTC1, PYGL, MCM2, NRG2, HIF1A, HSF1, CCAR1, ABAT, GABBR2, CDC20, TFAP4, MGST1, NPY, NKX6-1, COL6A1, TIMM44, MDM2, THYN1, IKZF1, TGFB1, TSPOAP1, ARL4C, CACNB2, ARL1, GOLGA2, FAM162A, SOD2, CYP3A4, MAP2K6, OR1E1, PSME3, P4HA1, PSMD12, TRIOBP, PACSIN3, PARN, CYRIB, COL5A1, APOA4, INKA2, MT1H, CCNG2, MYT1L, AKAP12, BEST3, MED12, VDAC1, ASAP1, FGFR2, DNAJA3, OAS1, FOXM1, BAZ1B, DHTKD1, CLDN1, TCF7L2, ABCG1, CLIC6, NEFL, CEP250, SCARA5, CHD4, ELOVL2, AURKA, ARL2, PGD, SH3GL2, MUC17, NDUFA1, FNDC3B, CTNND1, BAD, CLCF1, LDHB, C11orf24, KBTBD11, TONSL, TGM2, TYW5, FLT4, AOX1, TBX15, DLGAP5, ACTG2, SEMA3B, ERBB3, KRT19, EGF, CRHBP, MYCN, GAREM1, SLC39A13, SCG2, H2BC17, ANKRD13A, LUC7L2, CRLF3, KRAS, ANKRD39, BMP6, FBXO6, REEP3, SETBP1, PPL, EXOC8, POLD3, PBX4, FAM13A, MBD6, SFRP2, CHEK1, ERBB2, TBX2, SQLE, S100A4, ATP5MC3, DHFR, EIF4A2, SF3A2, SNCA, FAM120A, BBC3, ASPH, LCK, SNTB1, NCOA1, FLRT1, CHUK, ATF5, ACKR3, SMARCA5, RELN, INHBE, LOXHD1, CYB5R5, BUB1, ITGA7, HSF2, SERPINB8, CBS, CLCN7, MYC, MOV10, CLNK, CKS2, ARHGAP6, MN1, MITF, CACNA2D1, CNTN1, MAPK13

Column: 41467_2024_45902_MOESM10_ESM.xlsx-Tab3_GSEA_GMT_Gene_Set-Unnamed_23
Genes (296): APPBP2, ARHGAP25, PTTG1, GEM, ARHGAP33, RPS15A, HRC, ERBB3, REEP5, TOP2A, NPM2, C3orf52, PTHLH, ANP32E, SLC38A2, OAS3, RPS6KB1, ABCC4, CACNA2D2, QRSL1, GNG11, RGS20, RET, CBFA2T3, PLAC8, ITPR2, MUC15, PFKFB3, CCNJ, CALB1, TOX3, BNIP2, GATM, U2AF1, TAGLN, MCM3, COL1A1, ARHGEF2, CENPF, MTUS1, HDGFL2, HBQ1, RFC1, L1CAM, GNL1, DDIT3, ATR, NCAPG2, FZD8, DONSON, TMEFF1, PHF3, TRIM8, PPIA, PTGS2, EGFR, MKI67, BCL6, TOB1, SZT2, STPG2, HJURP, LIX1L, APOBEC1, ANPEP, PSMD8, TMEM64, SAT1, HOXA10, FGFR3, NFIB, NCOR2, PPP2R1A, PRKAA2, ISG20, PDK1, RASA2, PKD2L1, ANLN, HDLBP, UQCRFS1, VNN1, CIC, ZEB2, CNTN2, TANK, HBEGF, PKP2, MET, DUSP1, GATA2, CHD8, BNIP3L, ELOVL5, APOBEC2, CFLAR, CA9, CDC42BPA, CYBC1, RAPGEF6, ERBB4, ADSS2, ATP13A2, APBA1, U2AF2, ID2, MAPK12, BARD1, SETD7, C11orf86, EXOSC3, TRIM72, EGFL6, KYNU, ATP13A3, ATP1A3, AIG1, PAFAH1B1, COX7B2, VAV2, PCLO, TCIM, CDC42EP4, MEF2C, KCNN2, DNAJC3, SFRP1, EPB41L2, MT-ATP8, PIDD1, GTF2A2, RSRP1, CREB3L1, HGF, RBBP8, ELK1, BBIP1, SULT1E1, MAP3K7, ANXA6, ATM, ATP5F1E, PSMB8, CRYAB, NR4A2, SESN3, INHBA, PRDM1, ARID5B, ANKRD39, IRF8, ENOSF1, EPHB2, ASB6, PAQR4, GADD45A, PMM2, PTGER4, IFNA4, APCDD1L, FST, UBE2C, BMPR1B, PSMD12, NAA38, GADD45B, CAMK1D, VDAC3, REV3L, MT1F, FAXDC2, ALAD, EIF5, IVNS1ABP, ANKRD60, CRYL1, HADH, HECTD3, SMARCE1, NF1, CDC25B, ING1, IGF1, MT3, XRCC4, TSC22D1, SPN, BCL2L11, NUMA1, HSPA1B, TNNT1, PSG9, SNX9, SLC39A5, AGAP1, FADS2, VCL, DTL, MAP3K5, IGF1R, NCDN, TP73, JUN, IFI6, ANKRD12, H4C8, NIP7, KANK1, PAPSS2, CSPG4, EARS2, ATP5F1C, PRKG2, OSTF1, ATP2A2, ADAM11, RGN, NONO, SYCP3, ADH1A, FAIM, ATP2B1, NRIP1, CEBPZ, LDLRAD4, FRS2, PSMB6, IKZF3, PEG3, GTF2B, ASB8, CXCR6, ERP29, ACTR1B, CRB1, SHCBP1, TP53, CANX, PTPRF, RBPMS, BOK, SCD, RAD54L, EEF1A1, CLCN7, DIXDC1, CXCL8, BBS7, CXCR4, BAIAP2, ALDH16A1, ATG16L1, PMEPA1, RANBP2, SLC25A15, SMAD6, PPP1R15A, TUBE1, TUSC2, ETV5, ACADL, CSPG5, CSTF2, GBX2, MBP, NDUFA8, TP53AIP1, H3C1, TNNI1, WHR1, COLEC11, XG, UTRN, PNN, GLUD1, LRP5, AHNAK, COPS6, MYL6, CHCHD1, AKT1, DLGAP1, B4GALT2, ARMCX5-GPRASP2, KAT8, SUV39H2, BAZ2A, KCTD12, CYTH1, ADD3, PITX2, CEP70, IGFBP5, PPOX, MARCKS, CCT3

Column: 41467_2024_45902_MOESM10_ESM.xlsx-Tab3_GSEA_GMT_Gene_Set-Unnamed_24
Genes (302): AFG3L2, IGFBP5, BNIP2, CDC42BPB, ASB8, HSPB7, E2F1, BLVRB, LOXL2, ANTXRL, EFNB1, ARHGEF4, SPAG4, BCAM, ASPM, TCIM, CACNA2D3, TFE3, INO80D, PTPRG, ACTN3, NEK3, SUPT16H, COX6B1, CSTF3, DKK3, TAF6L, MYCL, EGR3, S100A2, SLF2, RASA1, CASP1, TMOD1, ILF3, CDCA5, ABAT, YWHAH, AMBN, ARNT, AREG, TPX2, GSN, JUNB, GAGE12I, CD47, EXOSC1, SYMPK, PSMB10, NUFIP1, ATP11B, CA12, ATP5F1A, PHLDA2, CDKN1B, GNG4, PIKFYVE, MAL2, CASP3, PLD3, POU4F1, TPBG, SPAG5, ANKRD36B, ADAM23, CDK2, DTX3, GCM1, IGF2R, BIRC2, VLDLR, DNALI1, RASAL1, VEGFA, MT-CO1, DDX21, SUZ12, CABP7, SCN3A, STX2, RTF1, AIFM1, VCAM1, G0S2, EBI3, CCN2, MAEA, UBE2L3, BUB1B, CEP162, SOAT1, FGF2, APOF, KDM4B, IL7R, DDX25, SLC39A8, DKK4, MAPK8IP3, ANTXR2, HEG1, SGPL1, CRB1, PABPC4L, CRYBG2, FZD3, CISH, NME1, NPAT, BRD8, NAT1, POLR1D, HSPA1A, GOT1, RGCC, BLM, MT1G, ST3GAL3, ZNF226, ANXA8, ERBB4, CCM2, CCNG2, ALDOC, MYOF, HAAO, GRIA2, ETF1, ALG10B, CPNE9, BCAS1, CXCL1, ASB9, SDC1, H3C10, FGFR4, SCEL, RBP1, CT47A11, PTTG1IP, CCP110, ALK, WDR74, TFPI, CSF1, PXDC1, C5orf24, MLST8, BHLHE22, CALN1, ENDOG, APBB1IP, CSDE1, CBFB, GCNT1, GLUD2, PLAU, EMP2, MTMR10, ATP5PD, ADRA2C, BRPF3, CLU, CALD1, KCNN4, AURKA, BBIP1, DZIP3, KRT17, GPM6B, EIF4A2, PSMB9, METTL4, IKBKB, KAT6A, MCM3, ESR1, TLK1, LAMC1, LCOR, SERINC1, CSRP1, CDH6, HSPA2, NR3C1, CPTP, NRIP3, IL33R, BNIP3L, RILP, NOL3, ZNF582, SHC1, MB, CXXC5, IL10, CD36, TNNT1, GTF2B, CTSK, APBB2, ZMYND8, NASP, CTSS, BMPR1A, GNA13, FAU, COL7A1, MKI67, PAWR, DLK1, TCL1A, ZNF503, EPGN, EXOSC2, GPNMB, SRXN1, HNRNPL, CSDC2, MYB, TNFRSF19, GRPEL2, ADGRB2, ARHGEF26, AQP3, FAM162A, H2AC13, SATB1, ATP5F1B, DUX1, HDAC1, DHX9, SNRNP25, NR1D1, MYLK, SLC39A3, SYNPO2L, SCNN1A, LOX, PHLDA1, ANP32E, AEN, CDC42EP2, CBR4, ALPP, TOP1, CXCL8, ASAP2, OLFML3, MYL1, BACE1, SAT1, CHMP7, HOXC10, SLC45A3, SLC35F2, THEMIS2, FOXP3, DUSP4, GMIP, RACGAP1, MRE11, MT1X, COL1A2, CCT4, ISLR, SCD, ANXA1, HNRNPH2, H2AZ1, MIS18BP1, FERMT1, CKS2, NPTXR, DCAF11, CLYBL, PHOSPHO1, COPS8, NUCKS1, AKR1B1, CHEK1, IER3, RBM17, ALDH1A3, GADD45B, PSMB7, AKT2, FGFR1, RPA3, BAIAP2, FAM114A2, APOBEC3G, ACTR2, ITGB1, ERN1, MDM4, ELMO1, RPA1, ERC1, CNTNAP1, CHAF1B, TIMP3

Column: 41467_2024_45902_MOESM10_ESM.xlsx-Tab3_GSEA_GMT_Gene_Set-Unnamed_25
Genes (299): COL3A1, PROCR, EIF5AL1, VLDLR, NOTCH1, CERT1, CNR1, POLR2H, QRICH1, MAD2L1, CTNNB1, AQP1, KANK1, ABCC2, MDH2, BYSL, LYZ, CHEK2, TNC, ASB5, INHBB, WDCP, FGF8, BCKDHA, CCNI, SDC1, NFKBIB, ANXA10, CXorf65, MT-CO2, INHBA, EIF1AD, TEC, INSR, RPSA, KAT5, KCNJ10, EYA2, AMMECR1, HLTF, MSLN, RRM2, TP53I3, SLC30A7, RAB24, SUV39H2, EPS15, RGS10, SEH1L, FECH, PLK1, TMX4, SUV39H1, THBD, SNAP23, CD3D, IDH3A, TNF, DCT, SYTL2, PKP2, SPDL1, TRIM27, FGF2, IMPG1, MPZL2, BCL9L, TNFRSF1A, BCLAF1, GTF2E1, ETS2, SLITRK6, WARS1, MGST3, TRAP1, BHMT2, ZC3H7A, SLITRK5, CDCA7, NQO1, MYH1, FGFR1, PDZD11, EXOSC9, COPZ1, PSMB9, TNFRSF10C, UEVLD, IL1B, SKA3, N4BP2, IPO5, KIF5C, PAG1, CYP27A1, CT47A11, NCBP2, RASAL2, MYCN, CREM, CCT5, SLC30A8, MAF, DHRS12, TST, MT1H, LFNG, CIITA, ATXN2L, DAPK1, BARHL1, SSBP1, ALDH7A1, BNC2, HES1, RBP1, BRWD3, NHP2, C1R, PDGFC, AKR1B1, APOBEC3G, CRKL, ACTA2, CITED1, UTRN, FAM241A, KCTD15, CENPE, JUP, PSD3, MXD4, EDN2, TOB1, ZDHHC1, FGF1, ACTR3, ATAD1, CDC6, STK26, NOP14, SMARCA2, ANXA2, AKT3, ANKRD36C, OIP5, PTP4A1, AGFG1, ATAD3A, PSMB10, CDKN1C, PPP1R15B, PRDX1, RBBP7, DHX9, THBS1, WNT11, CADM1, CCDC90B, METTL1, BAX, DLL3, COL6A1, TCF4, HAUS5, JUN, FLNA, CYB5A, UCHL1, RBPMS, ALKBH3, CHST8, CCNE1, MET, ARHGAP25, LY6E, MKS1, IDI1, QSOX1, CDC42BPG, FKBP1B, POLR3E, ADAMTS17, GDF5, MAEA, KAT6B, NKAPD1, TARP, STAT5B, FGFR4, EIF2S1, NKAIN4, MCM7, YOD1, PLOD1, LBP, FHL1, MAP1B, DUSP5, MDFI, SKIC8, BSCL2, HNF4G, BCAR1, DIAPH3, GADD45A, AQP3, KLK7, AHCTF1, B3GNT5, DES, FRMPD4, CLIC4, MAPKAP1, NEB, CALM1, PAX3, SMPX, HDAC2, CACNG4, AIMP1, HYAL1, TSPAN1, SLC2A10, KLF10, ERMAP, TFF1, ENO1, RTKN, MCM3, CSF2RB, G0S2, COX7B, SLC26A2, PSMB8, CTH, DOCK9, BCL11A, RFC2, CYP1A1, BNIP3L, GLI1, CACNA2D4, CDKN3, IL12RB1, TNP1, CFHR1, DMRT2, GRK4, MYL2, BTG2, ARHGAP26, BCL2L15, SDK2, POPDC3, HABP4, PSAT1, CGREF1, H3C12, PRPF38B, ZMAT3, RNPC3, MCU, UBE2L6, RNF125, COLGALT1, AQP8, MMP2, VPS72, ACVR2B, ATP6V0A4, ARL3, ARHGEF40, APOA4, DUSP4, CDKN2A, ADARB1, CAMK2A, QTGAL, ATP1A1, SMAD5, CLDN7, MDGA1, TOP2A, NEIL1, FRS2, HLA-C, ESD, NUDT21, PTP4A2, LOXL2, SACK1G, CST11, KIF3B, MRPS18C, ASB6, FAU, TBK1, ATP5F1B

Column: 41467_2024_45902_MOESM10_ESM.xlsx-Tab3_GSEA_GMT_Gene_Set-Unnamed_26
Genes (298): CELF1, APOBEC1, GADD45A, FABP3, GTF2E2, RCSD1, TYMS, SRPRA, BEST1, MCTP1, ATAD3A, MT-CO3, PTPN7, ATIC, MMP24, OXSR1, MLC1, KIAA0753, MT1X, AQP2, FBXL20, AZGP1, ACTA2, TCF3, FHL2, TFAP2B, ZNF335, MYO1D, FXN, BCL2L1, TLK1, CCT7, SGSM3, CYP1A1, AOC2, TGM2, FGGY, ETAA1, PSMD2, TMEM230, DDIT3, LBH, PSMB8, FLRT3, BTNL3, SERPINA3, BDH2, CACNB1, PCDH7, FGFR4, DIO2, TRAM1, ATP5F1C, CLEC3B, SDHD, RPRM, TLE1, ARGFX, PTER, CASP2, MAPT, PKN2, MMP12, FAS, TMTC2, SRF, NASP, CEP70, SCD, VASN, NEFM, PSMD12, MCM4, ARHGAP25, SLC37A2, CASKIN2, PSMB9, AHCY, DMAC2, LRP1, SLF1, PRDX2, ISOC1, CCDC127, ABCA7, CREB3L1, ARSK, NELFE, SLC30A4, TCAP, CCDC88A, BMP5, GALK1, BANK1, ADARB1, RASGRF1, HHIP, RGS2, CTCF, EIF4A1, BEND4, COXFA4, PHF11, VAV3, RPL36AL, TTK, SPIN4, KIF23, BTG2, DXO, DPYSL2, PHGDH, MAF, DCBLD2, MXRA7, BLCAP, SAP18, BCL7A, AURKB, NFIC, DKK1, ARHGEF6, CCNA2, FLNA, KIAA1217, LDHAL6B, CDC25A, TDO2, TFRC, APTX, RAMP1, MSI2, CDKN1A, SYNE3, EFCAB11, SKP2, ELAPOR1, SERPINA10, HAS2, TOX, SERPINE1, CASKIN1, EIF2AK1, ADGRG1, GSC2, AFDN, CACNG4, FGD4, MYOZ1, CAMK1, NIPSNAP1, EDA2R, RACK1, CKM, EPS8, LDB1, ABI3BP, ANAPC13, RTN1, AEN, GALNT2, HCK, PROM1, COL6A2, ADA, ARPC1B, CDK10, CNIH4, C4BPB, CAMSAP1, H4C4, DBT, DIAPH1, QSOX1, TXN, BAG2, HILPDA, COL4A5, FGF2, AK2, AKR1B1, CPE, RPS6KB2, ACTR3, CACUL1, GUCD1, HBG2, POLA1, TNFRSF10A, ARMCX4, CBLL1, PSMC1, CALM2, BBOF1, SUPT6H, TMEM59L, ZFX, GLCE, HADH, CRLF2, SREK1, ADAM8, CNNM4, ANK2, HSPD1, ESPN, PNPLA2, ZNF652, HMMR, BCL2, SLF2, BCL2A1, RPS16, FLT1, TBC1D22A, CSE1L, NPR3, GSN, TCF7L2, IL16, CXADR, DLGAP5, IFT80, IGFBP2, ASAP1, ARMC1, EGLN3, THOC1, MRPS11, PAM, EXOSC9, SLC39A10, FAM13A, BAMBI, RASGRP3, HECW2, ATAD3B, CNTF, PMAIP1, GAB1, LRP6, PBX1, SELENOP, SLC7A11, BMP1, MEIS1, NFIL3, CBLB, CBX1, STRAP, NUP205, TUBB, ARPP19, TIGAR, HIPK2, IFIH1, MT1A, CLEC2B, ATF3, SPATA6, TPI1, TES, KLF10, ANKS1A, AQP5, ATAD2, C1S, HYAL1, GDF15, H3C4, CCN2, CABLES1, STC1, DAP3, XRN1, DTNB, INHBB, TNNI1, CDR2L, CDKL3, CNR1, AOX1, AURKAIP1, ACTR6, PEG3, COL5A2, TRDN, DPYSL5, SRSF1, CLDN12, DUSP26, ATF6, HNRNPA3, ACOX2, KDR, CTSS, FSCN1, PRDM12

Column: 41467_2024_45902_MOESM10_ESM.xlsx-Tab3_GSEA_GMT_Gene_Set-Unnamed_27
Genes (292): MYOM1, GCDH, NPY2R, P4HA1, FBLN5, DCXR, FGFR4, BCL7C, CHAF1A, TNFRSF21, RYR1, SERPINE1, APOF, ARC, DISP2, NREP, FN3KRP, C7, ESM1, CCT8, ID2, SEC11A, SESN3, CCN2, ABHD2, IFITM1, IGFBPL1, KLF10, PSMC2, UBE2N, PABPC4, H3C14, CUL1, ILDR2, DNAJB9, ATP5MF, EIF5B, RASGEF1A, RCAN3, PRDX2, BIRC5, DDX3Y, SIM2, TCP1, NPM2, SFXN4, GSR, DPYSL4, FMN1, TMEFF1, SIGLEC7, FAM8A1, MT1M, SPX, RBM48, TCF7, CSTF3, CDKAL1, ASCC3, SOS1, APLP1, MACROH2A2, ACKR3, KIF15, SLC25A33, HJURP, ARL5A, DDIT3, TLK2, VAPA, CPE, ATAD3B, DTYMK, AREG, UNC45A, PRKAA1, KRT19, CACNB2, AKR1B1, COL5A2, EXOSC4, PDLIM3, AJUBA, PRTN3, PSMB10, RPS13, ADCY1, NAB2, LRRN1, ARHGEF2, LRP12, CAPN5, MICAL1, GABBR2, FAM193A, CAV3, ADGRA3, GLRX2, PFDN2, MT2A, ITGA3, MMS22L, IGFBP7, COL5A1, KLHL24, EDNRB, CD2, TNFSF10, CDH24, YJU2, PLK4, SMAD9, TSC1, P2RY13, ATF3, WEE1, COL9A3, IRF4, GRPEL1, PC, TROAP, DNAJC8, GCNA, FASTKD5, TENT2, BCL2A1, CABIN1, BUB3, CAPG, TNNC2, ZNF706, ARL6IP1, PPM1D, PIBF1, PARP9, ETV5, RNF11, BTG2, TLL2, RAP2B, HAAO, CCDC86, MAGEB1, CYCS, EGR2, UBE2L3, IRS2, FLT1, ERBB2, F2R, TFAP2A, AKAP12, ABRA, TASOR2, SYNE2, RACGAP1, BCAT1, LRIG1, MIX23, CTDNEP1, HSPD1, ALOX12B, PRSS23, GTF3A, CALM3, SLC37A3, SYNPO, IFIT1, APBB1IP, CPOX, HINT2, BCCIP, ENO3, UBE2C, SLC35D1, ANKRD6, SNRPG, BUB1, BCL11B, ART1, CCL17, TMEFF2, ADAM8, TP73, SLC66A3, CANT1, CDCA5, ANKZF1, FLT3, JUNB, PTGS2, PDHB, RBL1, AIFM1, H2AZ1, BCOR, ITGAV, SLC12A1, PIDD1, PIK3CD, GPR183, GPM6A, CACNA2D3, SMYD2, CITED1, NR2C1, PAIP1, IL32, PPP1R15A, F2RL1, URI1, ARL3, MT-CYB, S100A4, KCNN3, CAV2, EDN2, NTNG2, ANKFY1, WDR7, E2F1, POLA2, GTF2F1, FAS, IFIT2, POLA1, LRRN3, KCTD12, HSF2, NFATC2IP, BEND5, SLC39A12, GMIP, ATP5F1D, TBX2, ARSI, RRM1, CYFIP2, FLCN, MSANTD2, PKLR, PLRG1, MTSS1, HIF1A, FGFR2, CDK2, STAT5A, IL13RA1, LTK, FSTL1, H1-4, GATM, FGF3, B3GAT1, GPHN, SCG5, DEF6, CASP2, GADD45B, DAD1, CTCF, BFSP2, HYOU1, PKNOX2, RPL27, GRB2, PSMD3, BAG1, SLPI, TCF12, ATG9A, ARRDC1, TRHR, ARID5B, H1-6, ANP32B, TMEM44, BOC, NPEPPS, WRAP73, BLCAP, SCNN1A, MYO1E, CRMP1, PPIE, ERO1A, ORC6, ITPRIPL1, ACTR8, SERPINB4, PFAS, SCUBE3

Column: 41467_2024_45902_MOESM10_ESM.xlsx-Tab3_GSEA_GMT_Gene_Set-Unnamed_28
Genes (287): COX6A2, ZNF658, WSB2, PRKG2, FAM81A, HMOX2, RPN2, ABAT, TRIB1, XBP1, PTGFR, BCL7A, ADORA2B, WWTR1, DIO2, FLT4, SMARCD1, SOD1, IL1RAP, TG, SEC61G, PBK, ATP4B, APOL3, DEF6, S100A6, FOXJ1, THY1, B4GALT7, HK2, OLR1, SPANXC, MYH9, BARD1, FNIP1, FAM53B, CDC5L, CCND1, AQP12A, MERTK, SLIT2, CALCB, TOPBP1, CSRP3, FGF4, CAV3, CLDN20, PSMC3, CAV2, SLC39A2, ANKRD13A, METTL3, COX5A, HINFP, LAMB1, NUBP1, THSD1, B4GALNT2, RRP9, MTHFD2, ALK, EXOC1, CCDC12, HMOX1, CRYAB, PRKCA, MYL11, HOXB9, TAF3, CPE, RAN, AK2, CMTM4, TPRG1L, SP110, LRRC17, PSMB4, PCNA, TCF7L1, CNOT9, CADM1, GADD45B, BHLHE40, SGCA, CTH, F8, ARRDC2, NREP, FOXO3, POM121, SEMA3B, WDR77, NDUFAF8, CAPRIN1, ASB17, TFAP2B, ITGAL, DLC1, MFF, KLF10, HDHD5, FADS1, NSD1, NFKBIA, BIRC3, PDXP, COXFA4L3, SKAP2, BHLHE22, ADAT2, BIRC5, CMC4, VASN, MCM2, AQP4, KIF14, GTF2F2, DIP2C, CBLB, PLXNB2, PLCG1, STIL, DMAC2, ARL6, ATP5MF, FLVCR2, CCNA2, NOL12, NEK2, AKR1B1, CUL3, TSC22D4, STAT1, DST, PTBP2, TSPAN12, RHOBTB3, PRPSAP1, HPDL, DBNDD1, PPARG, LDHAL6A, PDGFRL, MT-ND1, RTL3, HYPK, TNP1, ARNT, NF1, LZTS3, GPR17, BCL2L1, PDCD5, MON1A, PSMD6, KLK12, SOX2, GID8, COLEC12, SFRP2, EDN2, MEF2A, CHAC1, SEC61A1, MYD88, EPS15, GRIN3A, DNAH8, MTR, DHFR, MAFF, ADAM19, CDKN2C, MAP2K5, ANPEP, UBE2E3, C14orf132, LTBP1, OBSCN, GPANK1, CDC34, TNS1, ABCC1, CHST1, TRIM9, SNRPD1, BOD1L1, BORCS8, CHGB, REEP1, ENC1, MPP1, DDAH1, HSP90B1, MAFB, ASF1A, E4F1, ACTR2, DDB1, CBFA2T2, WNT1, LY86, ERCC5, NOP2, CXCL2, PPP1R14B, RCC2, DDOST, BMP2K, AGPAT5, CAD, RETSAT, AKIRIN1, ACADSB, SAT1, GRIN2C, RPS17, ADCY2, CDK3, MCM6, ABCF2, KDM3A, ZC3H12A, CCR1, PER3, CD83, POU4F1, HMGA1, FOXA2, PSMC6, CSTF1, NRG1, MORC3, SLC6A15, SCYL1, CCPG1, BOLL, ASTE1, CAMKK1, THBS2, HDAC6, CXCL12, NDUFA6, ULK2, KPNA4, CASP6, ERBIN, AZI2, BTBD1, PTGS1, PSMC1, ANXA1, NCF4, ASCC1, ATF3, NPTXR, GAS1, PFDN2, NCBP2, HGD, ID1, AP1G2, FGFR4, INS, FLT3, RNF152, ATP5MF-PTCD1, UPP1, ASRGL1, ORC3, GCSH, MT1E, TNFRSF10D, MAF, ATP13A3, SLCO2A1, CHPT1, MYH8, CDV3, COP1, BMP2, EPOR, PPFIA4, IL23A, CDC25B, ARMC9, CACNB3

Column: 41467_2024_45902_MOESM10_ESM.xlsx-Tab3_GSEA_GMT_Gene_Set-Unnamed_29
Genes (285): PBRM1, MMP3, ADAT3, RFC2, RNFT2, MAPK11, ANLN, RPL13A, BUB1B, IFI44L, TMCC1, NRDC, CDH22, ABCE1, CAV1, SRD5A1, BCOR, IFI27, NOCT, HMMR, CAB39, CPM, GLRX5, CYP1A1, HAUS8, CCR6, CDH15, CCNG2, ACTG2, ALDH1A3, CNOT6, CYP1B1, CAPN6, ECM2, ANP32B, ACSL3, NFKB1, PNPLA3, GAD1, HPGD, NELL1, MEST, TSHZ3, MRPL33, MSI1, DDX18, GRK3, GAS6, FLT4, TTC17, TRAIP, SOD2, IGF1R, BMP6, TP53, CHERP, FBXO11, HSPA5, TBC1D9, BARX2, FES, BICC1, TLN1, MARCHF7, SQSTM1, FGF5, HSPB8, NRXN3, CCDC80, DNAJB1, FGGY, NOP56, CELA2A, ATP2B4, CD80, IL20RB, HSPA9, C1S, CBX8, OPN3, PBK, IFFO1, PSIP1, EIF4ENIF1, ATP1A2, MMP1, ERBB3, FOXF1, CHIC1, POLR2A, USF2, RPL26, ACTB, AJAP1, FRMD4A, INSR, ADAM12, ANKRD2, PSMD13, VTI1A, DIPK2A, TNNI2, ATAD1, RB1, CHODL, AKR1C1, ADAMDEC1, CACNB4, TNFSF13, GALNTL5, PPAN, FOS, JPT1, EPOR, BRDT, ARFGEF1, CPD, MAST4, TUFT1, NECAP2, PROX1, ENG, B3GLCT, PYGM, PNN, FLNB, NEMP1, LOXL4, PLK1, JAKMIP2, PRRG1, TNFAIP6, MAGOHB, WDR72, DIRAS2, BOC, SLC38A2, COL16A1, HHEX, PERP, NUMB, ANTXR2, FAM217B, PLEKHB2, KIRREL1, BMP4, PTMA, NUP37, CPSF6, LCORL, AQP8, PLLP, CACNA1G, KLHL42, PLCB4, SH3BGR, LTBP4, MT-ND2, CLN8, BTG1, LIG1, CNTROB, CYGB, ENO1, AFP, CALB2, UNG, MCM6, ASPH, FN1, NTPCR, GLUD1, DMRTA2, PSMC4, MYL4, PRKAG3, EP300, VEGFA, RPP40, AKNA, C6orf62, PSMC2, EIF3B, MCM3, KIF15, UBR5, FAM216A, ENO2, ASIC5, AIF1, MANEA, TOPBP1, EIF5, REST, NPM3, LHFPL6, CD3E, CUEDC2, GARNL3, PRKCD, ZMAT3, MLX, ATP5MG, HMGB1, ZNF37A, FCGRT, WSB1, BTG2, MMP11, DESI2, MT1F, BAG3, FGF23, FBP2, LPCAT3, CISD2, KNL1, CLSTN2, ASS1, NRGN, RHOBTB3, SHFL, H2AC11, SNRNP200, CYB5A, ARID5B, NDUFAB1, ALX4, MTCL1, STON1, FAXDC2, DIP2B, PSMD1, CRIP1, SEC61A1, PTPN14, HMGB2, CLU, ITPR2, NFE2L1, PXMP2, CA12, CEMIP2, IDH1, HBA1, SEPTIN7, PRDM1, CAD, GPR37, HOXC6, AKIRIN2, IGFBP7, DBI, IGFBP3, DMAC2, SLC25A31, CYP19A1, CYP51A1, CCNE2, MTIF2, OTX2, SNAP25, PRKD3, BCL11A, CLSPN, DUSP1, BBS4, CASP8AP2, COL11A1, FRMD4B, ZNF154, CAMKK2, MET, UCHL1, PLK4, CDK5, AQP1, CADPS, SESN1, MYBL2, ARPC5L, BHLHE41, ETS2, GTF2H1, GPRIN2

Column: 41467_2024_45902_MOESM10_ESM.xlsx-Tab3_GSEA_GMT_Gene_Set-Unnamed_30
Genes (285): KIF5B, IGFBP3, NOP56, CDC42, IREB2, RUNX1, SPINT2, SCAF11, ACKR3, LY6H, JMJD1C, MEDAG, TLE4, LAMP5, ECHDC3, KRT18, HYOU1, CABP7, KIAA0930, NTAN1, MARCKS, TPM1, NF1, PCK2, SNX1, APC, SPTBN1, CBFA2T2, ATAD2, NRCAM, UQCC4, SLC6A6, TP53INP1, ZNF292, TXNL4A, SPAG9, SF3B3, CD109, TRPS1, PCDHGA3, TAB3, NR4A2, TRAM1, GSPT2, CYP17A1, TLL1, EGR1, NR3C1, SOD1, JAG2, SATL1, XBP1, CCM2L, RECQL4, SLC2A1, MMP10, HBG1, AKR1C1, RARA, ADAM17, ASTN2, IZUMO4, C14orf132, ATP1A1, PMF1, BCL2, MLLT11, CCDC172, OCA2, PHOX2A, AFF2, PFKP, ELAVL1, HMGB2, SLC11A2, MT1G, ZCCHC9, C6, WASHC3, LOXL1, SAT1, IL17RB, MCM4, CDK7, RUMY2, SLC30A5, MARK3, CETN2, LRRC73, ATF4, PTTG1, HSPA8, ZBTB18, GINS3, DHCR24, RELA, NNMT, CRABP2, CDK1, LARP6, RPTOR, HSPA1A, HGF, CASS4, IRS1, SLF2, AKR1B10, ARC, FOXM1, GNS, LY96, BOD1, CPZ, SYTL3, CACNG1, C11orf98, ARHGAP25, FNBP1, CDK5R1, NEK2, C1QBP, USF3, SFI1, HIP1, GPAT4, UBE2L3, TEC, TMOD1, LDB3, BST2, HBEGF, RPA3, IMPACT, RMDN1, AR, GGH, CBX5, VASN, RGS17, ADRM1, ZCCHC7, RPL24, BBS9, ZMPSTE24, RBCK1, FRK, POLE, EREG, C1orf54, CLDN16, GM2A, RAB3B, ASZ1, GAPDH, COX8A, SLC25A37, FGF6, COXFA4L3, ST3GAL5, SERPINA1, PSMC5, SMARCA4, COA3, DCP1A, SFTPB, RCC1, ATP5PO, ANKRD46, CIRBP, PLSCR4, GINS2, CD24, DHFR, NDRG1, TRIM55, PSMD14, PLEC, DLGAP5, TMEM243, TNS3, FZD1, PLD1, GUCY2C, ME2, PHACTR2, AREG, EGLN3, SEC24D, EYA2, IGF2R, ATP2A1, UBE2M, HMGB3, EIF3J, GAL3ST1, ETV5, CARD10, FUT5, SPRR3, ATXN2, BRD8, SENP3, ELP4, FUOM, FASLG, KCNT2, CCNL2, NDUFS2, AUH, BHLHE40, ABAT, CXXC1, TSPAN5, PSMC4, TXNIP, LITAF, GADD45G, ZNF599, SOWAHC, MT-ND3, CYRIA, CTSB, PRMT5, MCU, MAPK3, DUSP6, KIF18B, RB1, GOT2, BATF3, CLNS1A, FXR1, STARD3, HIVEP1, SP1, GTF2H2, CCPG1, HIPK2, TET3, ATP1A3, ENPEP, PKM, SQSTM1, DAXX, ASAP3, PLA2G4A, ERCC1, NGFR, BLM, DDX46, NLRP1, PSMC3, FGF9, NFATC2IP, EMC8, NANOS1, DTX3, SGCG, NPEPPS, PRSS12, MST1R, LRP2, TCF4, CELSR1, GK2, C6orf62, DIPK2A, ARHGAP12, ANKRD36B, COQ3, SOAT1, B2M, PHB1, GOSR2, ARGFX, ALDOA, RNASE7, LRMDA, LDHA, ZIC3, MTCH2, RBMS3, CRKL, SMC4, DHPS

Column: 41467_2024_45902_MOESM10_ESM.xlsx-Tab3_GSEA_GMT_Gene_Set-Unnamed_31
Genes (291): TM6SF1, NUPR1, ALG1, CDK1, ACO2, SDC2, FIBIN, LARP6, TMEM158, SKP2, DIO3, BCAR3, RPL4, IL1A, CGA, DAB2, ATOSA, ATOH1, HDAC9, FGF7, FDX2, GAP43, DPAGT1, KLF2, SNX10, SLC46A3, DDX49, MUSK, KLF6, EEF1E1, FABP3, MAP2K5, LTA4H, PHGDH, BTF3, NCMAP, NCAPH, NFKBIA, UBE2T, NDUFB4, PTPN12, MED20, USP12, AGAP2, RPL36, GLS, SCAMP1, ATP6V1B1, NCALD, JARID2, PFKP, PPARGC1A, CHPF, ITK, CAB39L, FOS, SCARB2, SCN4A, CHAC1, BACE2, SUV39H2, PLCG2, CPSF7, DAP3, GSPT1, ADGRG1, PHOX2A, CREB3L1, GIMAP5, ARHGAP26, CREB1, NFE2L2, DTNA, INSR, ACER3, AGPAT3, DBF4, SLC30A3, KIF20A, ATP6V0D1, RAP1A, MT1E, PFAS, LTBP4, MAPK11, TPM1, PPDPFL, ASB9, KLHL24, CAV2, CNP, LAPTM5, GALNT12, CCNF, NEDD9, ABCB1, DMAP1, ANXA8L1, TACR2, FGF5, AURKA, DNAI1, GNMT, EI24, ATP2A1, MYBPC1, SFPQ, PSMB3, SORD, MMP9, RCAN2, NOTCH2, BRF1, IGDCC3, CYB5A, CCND1, CHI3L1, IRS2, MRPL17, LSM2, COX8A, C11orf71, BIRC3, DNAH6, TSC22D2, ZMAT3, EGR1, GPX4, HPGD, MME, PPP5C, TNNC2, CBFB, TNNI1, DVL2, HMOX1, CABIN1, GPR37L1, ATP2B1, NCAPD3, CENPA, POLE2, FN1, VRK3, AQP4, CCBE1, ATF7IP2, LSM4, NDRG1, CSRP1, HSD17B10, BTG2, CAPN6, HS6ST1, CACNG2, PDK1, BBC3, RGS19, CDH3, WDR1, OSBP2, ZNF852, IGF1R, TTK, NEFL, CCNA2, ATP2B4, RTF2, LSM7, MGST3, DTL, NRN1, ITGB5, TRPM4, INSL4, HS1BP3, NFKB2, AK9, JAK1, GMPR, XRCC2, EGR3, TFAP4, TSC1, SEMA3B, C6orf62, ODC1, BMP2K, ERCC4, SDC4, PBK, PATJ, SLC7A1, HNF1A, CELSR2, ATG2A, MAP3K8, BRCA1, PTGER4, TCEANC2, UBXN4, PRIM2, RASL11A, GMFB, SESN2, IGFBP1, SNRPB, LMCD1, B3GNT4, RCL1, B3GAT1, ARHGAP22, GYS1, BACH1, RPS6KA1, SNRPA, GASK1B, GABPA, BCL10, ADSL, RPL29, CFL1, RBP4, KLHL21, RRS1, HMGA2, DNAJB12, DGKA, MT-ND4, SBF1, SLC25A43, FBN1, ULBP2, NCOR1, SF3B1, CXCL1, ALG13, FBF1, DSCC1, ZNF331, TMX4, KRT15, NES, GTF2H3, SPAG5, SGCG, KICS2, RORA, ATP6V0B, COXFA4L2, CA14, AKR1C2, CDK7, PSMC4, CKM, CNTFR, XXYLT1, ART1, CXADR, GBE1, AXIN2, MRPS33, GTSE1, SLC19A2, MT1H, E2F2, LIME1, ADSS2, GJB3, PSMC6, KL, CCDC80, ECT2, RPRD1A, OPCML, TNFRSF10B, JAKMIP2, C1QTNF6, TFPI, RFX2, THBS1, RPE65, APEX1, CTNND1, PPM1A, ID3, KAT2B, TXNIP, PLEKHO1, EFNB3, TXK

Column: 41467_2024_45902_MOESM10_ESM.xlsx-Tab3_GSEA_GMT_Gene_Set-Unnamed_32
Genes (279): ACHE, CCND2, MGP, RGS16, CHERP, PCSK1N, FGF8, PTPN11, CAPN2, SERPINH1, FBL, CFAP96, TCF7L2, EPDR1, MYB, GATM, EGR2, PPP1R13L, PSMC5, FOXP3, PIERCE1, PGLYRP3, BSG, RABGAP1, YPEL5, CDCA3, HAPLN1, GALNT12, CDK9, HUNK, CARNMT1, CKMT2, IGF2R, FGF9, ASCC3, RALY, PARG, SVIL, STC2, LIN28B, MT-ND4L, IGF2BP1, MYNN, MSTN, HOXB1, ATP6V0C, MAP2K3, AQP6, SNCA, CALCA, VKORC1, FBLN1, FABP5, MCM5, JAK2, RNF14, AAMDC, MPPE1, CDC27, MCM6, TECPR1, MAP3K20, CYLD, ALDH1A1, MNX1, NDUFA7, MYCT1, CEND1, PWP1, ADAMTS2, RELB, PPARD, IGF1R, EDN1, TLR6, ALG6, NCOA2, IL4R, DDAH1, GPX3, PSMA1, PSMD1, POLR2H, XIAP, COX11, JMJD8, SIX1, CCDC190, CD24, GART, CRYBA1, KIF23, RGMB, KLRG1, GTF2H4, CDH2, PCBP2, AMFR, TNFAIP3, CXXC5, B3GAT3, ABHD8, TFF3, KDR, SCAND1, PSAT1, NKAPD1, LMOD3, GNPTAB, DPYD, R3HDM4, HESX1, RPL28, ADAMTS1, RAD51AP1, EIF4E, PMFBP1, BAD, LMNA, ACOT7, BUB1B, TIMELESS, ALG11, ZNF564, EMP3, OLFML2A, DAB1, PRKAB1, PKD2L1, CDA, CCN2, DDX51, AIF1L, ZBTB16, CADM1, CD2AP, KIAA0513, FSCN1, AXIN2, FYN, CACNA1D, GABRD, KRT81, MAMLD1, CHCHD3, RPS6, AMMECR1, TPX2, BNIP3, CYBC1, ASB17, CDC20, DIDO1, CCDC90B, ELAVL1, CD44, KDM3A, RAF1, ARHGAP23, PLTP, GAPDH, SV2A, PTOV1, DGKD, HERC6, ARHGAP15, CBR3, CCDC80, MAB21L1, AOX1, PDE2A, STK39, ARHGEF17, RAX, HAS2, CTNND1, E2F1, MKNK2, TACC2, ATP5MC1, SZT2, MYC, CRTAP, MRPS28, PSTPIP2, MT1HL1, ANK2, ATF3, NKX2-2, HJURP, ARHGAP26, GRPEL1, TMEM131L, CPS1, MBNL2, IDO2, GARIN5A, PRMT7, SLC37A2, NRGN, LST1, ZP1, PABPC1, COL1A1, G0S2, HOXD13, NFIB, RNF2, GREM1, FGFR3, FEM1B, EYA1, WHRN, TNFRSF12A, TXNDC17, NFKBIZ, PSPH, TFPI, RPP40, SPATA45, NMI, KIF4A, TAGLN, SYN2, TNNC1, DPP6, XKR4, CACNG3, NPPB, MDK, HEXB, PPFIA4, BPGM, MNDA, ANK1, MIA2, ATP6V1G3, AFG3L2, PAPPA2, NRP1, IGFBP4, SLC16A10, PTEN, NOD2, ETV5, EYA3, KL, ZNF217, CCT2, CEBPG, ATP4B, ATF7IP, CFP, POLD4, RAPGEF6, CCDC51, SLC25A10, PRPF6, CCR5, CDCA8, CD38, NOL12, AURKB, GBP2, HNRNPA1, IER3, E2F8, B3GNT6, ACSM3, SESN2, DENND2C, NPM1, RAB31, CNOT4, PINK1, AZI2, TNNI2, CDCA7, RNF114

Column: 41467_2024_45902_MOESM10_ESM.xlsx-Tab3_GSEA_GMT_Gene_Set-Unnamed_33
Genes (284): SOCS1, CHD6, FYCO1, CEP15, PML, CACNA1A, NUCB2, ALOX15, ASIC5, CPS1, PSMC6, TPM3, PSPH, DAPK1, BYSL, PDGFB, CDK4, MAPK13, P3H3, MAPK6, MGARP, TNFSF9, GEM, RRAGD, SCD, ATP6V1G3, SH3BGR, C9, NCOR1, COL13A1, ATP5MC3, HOXD1, NELFB, PAX1, ALG13, HSPA6, CXCL8, TRAF1, ZC3H12A, ATP6V1A, CD86, MIGA1, DHFR, XIRP1, JUNB, MSMB, KMO, AGAP5, HMOX2, LRPPRC, TAX1BP3, FUS, HMMR, ENDOU, CEACAM6, CAMK2G, CD9, CDKL1, FGF9, PRKAR2B, GSTP1, UCP2, MEX3D, CNIH3, SLC11A2, RBBP6, POU4F1, MAPK1, C1orf116, AIMP2, JCAD, GRAMD2B, ATM, JUND, INSIG1, LRP2BP, KIF5C, MAP7, EFNB1, ACYP2, NEK6, LRFN1, HNRNPAB, TPD52, CACNG4, RFC2, GABARAPL1, TIPIN, BMP4, GGA2, TUBB1, STRBP, TYRP1, TP53, PRMT8, RPL27A, BSN, SNAPC5, TNIP1, CDH15, SMC4, F8A1, NRP2, CDK13, DCP2, CDCA8, ARHGDIB, MET, VAMP8, CTBS, CLIC3, SPACA9, RIT1, EP300, CSNK1G2, FERMT2, MAD2L1, SPIN3, SIT1, CHST12, CPSF1, LAMA2, AP1S2, PDE4B, STATH, CUL7, DPYSL2, MYBL1, OIP5, AK4, HMGA1, DNM2, ZFP36, SCAF4, UBAP2L, EIF3K, DUSP1, CEACAM1, MTF2, TNFAIP3, FOXO1, CAMK2D, ERN2, SPRING1, RBM14, AASDHPPT, IER3, KRT40, KRT81, CDH10, CLEC10A, SHC1, COTL1, SLC37A3, TMEM120B, TNNC1, HCFC1R1, DARS1, TRMT61A, NCSTN, ATP6V1C1, PRKCB, HRAS, BATF, H2BC12L, TFDP1, LRRFIP2, AURKC, RBM34, FRMD3, ESPL1, PSMD14, EIF5A, ALDH1A3, SYN1, FGFR4, ALDH1A2, YY1, FMOD, CDCA3, CD24, IGF2, TLDC2, TRAF4, MYADM, SNRPG, MAPKAP1, TMEM123, SLC30A7, ADAM32, FUNDC2, ATP5PB, MMRN1, BHLHE40, LTK, CCNG1, H2AC6, PIK3C3, CCDC6, CCDC47, C1orf198, OLFML3, RPL6, CSNK1G1, PSMD2, FOXF1, HLA-DMA, CNTRL, EGR4, CLDN1, FGGY, BBS1, EPS8L1, STC1, GUCY1A1, ARVCF, UPK3B, TNNI1, MARCKSL1, NAA38, PAM, MTUS2, CDH1, MTFR2, ANTXR1, PLEK, PRDM1, TCAIM, ALKBH2, BLM, RUNX1, FAS, MMP2, NRCAM, GSTK1, RTF2, TAFA5, CRADD, TPM1, FAHD2A, ZCCHC4, CCND2, NUPR1, CYC1, LAPTM5, AOX1, HBD, APEX1, EVL, ARRB1, PYROXD1, PSMA2, PCBP4, NCOA5, TUSC2, BCL11A, PYCR3, NFE2, MPIG6B, ADAMTS1, TUBB3, TNNC2, INSR, TNNT3, ASXL1, TRAM1, GPM6B, S1PR3, PSMC5, SIX2, CTDSPL, MT-ND5, CRIM1, IFI44, PEX2, FGD5, ADNP, MYOM2, CAND1, PCK2, PNPT1, LDLR, PGBD5, LACTB
